Source: Rummagene, which extracts columns of genes from supplementary tables. Genes are given as human symbols even where the study used another organism, and not in the table's order.

Genes (107): ACAA2, ACTA1, AK3, ANKHD1, ANKZF1, ARL3, ARL5B, ARMCX2, BCAS2, BCKDHA, BRWD1, BRWD3, C1orf52, CAMKMT, CBFA2T2, CDC5L, CEP76, DIABLO, DIS3L2, E2F5, ELK1, ELP2, ESPNL, FILIP1, FOXJ3, FRA10AC1, FUBP1, GKAP1, GNL2, GOLPH3L, H1-5, HAUS1, HDHD2, HGFAC, INO80C, IVNS1ABP, KHDC4, KLC4, KYAT3, LRRC40, LRRC41, LYSMD1, MBNL1, MEAF6, MIA3, MICU2, MRPL39, MRPS14, MRPS31, MSI1, MTF2, NDUFB11, NDUFS5, NFATC4, NT5DC2, NUDT8, OXSM, PDE6D, PER1, PHF21A, PHF8, PHIP, PIEZO1, POGZ, POU2F1, PPIE, PPIH, PPP1R14A, PPP2R5D, PRPF39, PRUNE1, PTAR1, RALA, RLF, RPF1, RPRD1A, RPS6KA4, RSBN1, RSRC2, RTRAF, RYR3, SCNM1, SDHAF4, SECISBP2, SINHCAF, SIRT1, SMAP1, SMC3, SMCHD1, SNIP1, SV2A, TADA1, TAF5, TIMM17B, TIPRL, TRIT1, TRMT11, TSLIG3B, USP33, WNK3, ZMYM2, ZNF135, ZNF143, ZNF24, ZNF320, ZNF644, ZNF793
Column: 41467_2025_60319_MOESM6_ESM.xlsx-Cisplatin-associated_genes-Gene_name

Genes (208): ACTL6A, ALYREF, ARID1A, ARID2, BCAS2, BMI1, CBX3, CBX8, CCNC, CDK8, CENPB, CENPC, CENPH, CENPK, CENPL, CENPM, CHD4, CHD8, CHERP, CPSF1, CPSF6, CPSF7, CUL4A, DDB1, DDX17, DDX20, DDX23, DDX39A, DDX39B, DDX46, DDX5, DHX15, DHX38, DHX9, DNAJC8, EFTUD2, ERCC2, ERCC3, FBL, FUS, GEMIN2, GEMIN4, GEMIN5, GEMIN6, GEMIN8, GTF2B, GTF2E1, GTF2E2, GTF2F1, GTF2F2, GTF2H1, GTF2H2, GTF2H3, GTF2H4, HNRNPA0, HNRNPA1, HNRNPA2B1, HNRNPC, HNRNPD, HNRNPF, HNRNPH1, HNRNPK, HNRNPL, HNRNPM, HNRNPR, HNRNPU, HSPA5, HSPA8, HTATSF1, KHSRP, KIF23, LSM4, LUC7L2, LUC7L3, MED1, MED10, MED11, MED12, MED13, MED13L, MED14, MED15, MED16, MED17, MED18, MED19, MED20, MED21, MED22, MED23, MED24, MED25, MED27, MED28, MED29, MED30, MED31, MED4, MED6, MED7, MED8, MED9, MTREX, NCBP1, NCBP2, NUDT21, NUP93, OPA1, PBRM1, PCBP1, PCBP2, PHF5A, POLR2A, POLR2B, POLR2C, POLR2D, POLR2E, POLR2F, POLR2G, POLR2H, POLR2I, POLR2J, POLR2K, POLR2L, PPIH, PRPF19, PRPF3, PRPF31, PRPF4, PRPF40A, PRPF6, PRPF8, PUF60, RACGAP1, RBM10, RBM17, RBM25, RBM39, RBM42, RBM7, RING1, RNF2, RSF1, RUVBL1, RUVBL2, SART1, SART3, SCAF4, SF1, SF3A1, SF3A2, SF3A3, SF3B1, SF3B2, SF3B3, SF3B4, SF3B6, SFSWAP, SHCBP1, SMARCA1, SMARCA4, SMARCA5, SMARCB1, SMARCC1, SMARCC2, SMARCD1, SMARCE1, SNRNP200, SNRNP40, SNRNP70, SNRPA, SNRPA1, SNRPB, SNRPB2, SNRPC, SNRPD1, SNRPD2, SNRPD3, SNRPE, SNRPF, SREK1, SRRM2, SRRT, SRSF1, SRSF11, SRSF2, SRSF3, SRSF4, SRSF5, SRSF6, SRSF7, SRSF8, SSRP1, STRAP, SUPT16H, SYNCRIP, TBP, U2AF1, U2AF2, U2SURP, USP39, VIRMA, WDR11, WTAP, YBX1, ZC3H13, ZCCHC8, ZFP91
Column: 41467_2025_60319_MOESM10_ESM.xlsx-Figure_05_C-Gene_name

Genes (103): ACAA2, ACTA1, AK3, ANKHD1, ANKZF1, ARL3, ARL5B, ARMCX2, BCAS2, BCKDHA, BRWD1, BRWD3, C1orf52, CAMKMT, CBFA2T2, CDC5L, CEP76, DIABLO, DIS3L2, ELK1, ELP2, ESPNL, FILIP1, FOXJ3, FRA10AC1, FUBP1, GKAP1, GNL2, GOLPH3L, H1-5, HAUS1, HDHD2, HGFAC, INO80C, IVNS1ABP, KHDC4, KLC4, KYAT3, LRRC40, LRRC41, LYSMD1, MBNL1, MEAF6, MIA3, MICU2, MRPL39, MRPS14, MRPS31, MSI1, MTF2, NDUFB11, NDUFS5, NFATC4, NT5DC2, NUDT8, OXSM, PDE6D, PER1, PHF21A, PHF8, PHIP, POGZ, POU2F1, PPIE, PPIH, PPP1R14A, PPP2R5D, PRPF39, PRUNE1, PTAR1, RALA, RLF, RPF1, RPRD1A, RSBN1, RSRC2, RTRAF, RYR3, SCNM1, SDHAF4, SECISBP2, SINHCAF, SIRT1, SMAP1, SMC3, SMCHD1, SNIP1, SV2A, TADA1, TAF5, TIMM17B, TIPRL, TRIT1, TRMT11, TSLIG3B, USP33, WNK3, ZMYM2, ZNF135, ZNF143, ZNF24, ZNF644, ZNF793
Column: 41467_2025_60319_MOESM10_ESM.xlsx-Figure_06_F_01_prot-Gene_name

Genes (93): ACAA2, ACTA1, AK3, ANKHD1, ANKZF1, ARL3, ARL5B, BCAS2, BCKDHA, BRWD1, C1orf52, CAMKMT, CDC5L, CEP76, DIABLO, DIS3L2, E2F5, ELK1, ELP2, ESPNL, FOXJ3, FRA10AC1, FUBP1, GKAP1, GNL2, GOLPH3L, H1-5, HAUS1, HDHD2, INO80C, IVNS1ABP, KHDC4, KLC4, KYAT3, LRRC40, LRRC41, LYSMD1, MBNL1, MEAF6, MIA3, MICU2, MRPL39, MRPS14, MRPS31, MSI1, MTF2, NDUFB11, NDUFS5, NFATC4, NT5DC2, OXSM, PDE6D, PER1, PHF21A, PHF8, PHIP, PIEZO1, POGZ, POU2F1, PPIE, PPIH, PPP1R14A, PPP2R5D, PRPF39, PRUNE1, PTAR1, RALA, RPF1, RPRD1A, RPS6KA4, RSBN1, RSRC2, RTRAF, SCNM1, SECISBP2, SIRT1, SMAP1, SMC3, SMCHD1, SNIP1, SV2A, TADA1, TAF5, TIPRL, TRIT1, TRMT11, TSLIG3B, USP33, WNK3, ZMYM2, ZNF143, ZNF24, ZNF320
Column: 41467_2025_60319_MOESM10_ESM.xlsx-Figure_06_F_02_kdeg-Gene_name

Genes (80): ATP5F1A, ATP5F1B, ATP5F1C, ATP5F1D, ATP5IF1, ATP5ME, ATP5MF, ATP5MG, ATP5MJ, ATP5MK, ATP5PB, ATP5PD, ATP5PF, ATP5PO, BCS1L, COX4I1, COX5A, COX5B, COX6A1, COX7C, COX8A, COXFA4, CYC1, FOXRED1, MT-ATP6, MT-ATP8, MT-ND1, MT-ND4, NDUFA10, NDUFA11, NDUFA12, NDUFA13, NDUFA2, NDUFA3, NDUFA5, NDUFA6, NDUFA7, NDUFA8, NDUFA9, NDUFAB1, NDUFAF1, NDUFB1, NDUFB10, NDUFB11, NDUFB2, NDUFB3, NDUFB4, NDUFB5, NDUFB6, NDUFB7, NDUFB8, NDUFB9, NDUFC2, NDUFS1, NDUFS2, NDUFS3, NDUFS4, NDUFS5, NDUFS6, NDUFS7, NDUFS8, NDUFV1, NDUFV2, NDUFV3, PARK7, PMPCB, PPIF, SDHA, SDHB, SDHC, SDHD, SNCA, UQCC3, UQCR10, UQCRB, UQCRC1, UQCRC2, UQCRFS1, UQCRH, UQCRQ
Column: 41467_2025_60319_MOESM10_ESM.xlsx-Supl_Figure_06_E-Gene_name

Paper: PMC12125295
